Paper: PMC6237857
Source: Rummagene, which extracts columns of genes from supplementary tables. Genes are given as human symbols even where the study used another organism, and not in the table's order.

Column: 41698_2018_68_MOESM2_ESM.xlsx-Table_3-Table_3_List_of_genes_identified_in_Clusters_1_2_and_3_GOBP_Hypgeom_Test
Caption: Supplementary Dataset
Genes (267): SELE GALNT17 SNAI2 ST8SIA6 GPR65 FCGR3B GUCY1B1 PLP1 GAPT PRKAR2B ITGA8 EVI2A GK KDR IL18R1 NAV2 C4A RAMP2 TLR8 PIK3C2G CXCR2 GPR17 BMP10 NNMT RERGL FGF23 SLC9A9 SOCS2 GRIN2B DSE GNAO1 C7 PADI4 RBMS3 NRG1 PLPP4 FOXO1 GABRP CLEC1B GCH1 BMP5 P2RY1 VNN1 HPGDS CYSLTR1 KLRB1 RGPD4 ERVW-1 ABCA13 TRIM22 ABI3BP PKD1L3 ERBB4 CCBE1 CLIC6 LY86 CYP2A7 IL33R RSPO3 MT1M RPGR ADGRG7 TLR3 BMAL2 ADGRE1 TLR6 TEK SFRP5 SCIMP CYP21A2 MCTP2 FCN2 LRRK2 ST6GAL2 GPR34 GP6 C4B VCAM1 PTS SAMHD1 PRNP GMFG PCDH18 CYP26A1 TRAF3IP2 SAA1 EPHA3 ITGA9 DPT GCSH NME8 SRPX COL6A6 IL15 LRRC4C SPON1 SEMA5A UPP2 ARSJ CXCL14 ATP8B4 PLSCR1 CACNA2D1 DCN CD40LG SLC4A10 ARHGDIB GDF2 AMDHD1 ART4 SSC5D HAMP LAMA2 COL14A1 NEXN ATP5PF KCNK6 AMY2A HAND2 LIFR HTR7 PLCXD3 TPK1 STK33 EHF GLS2 NLRC4 KMO NAMPT ACOT1 STAT4 TDO2 LILRA2 SERPINB8 GPM6A PIK3R1 TEX14 HGF CEACAM8 GHR IDO2 FPR3 HAO2 LDB2 ASPG ALDH1A3 P2RY13 GADD45A ADAMTS2 CLEC7A RSPH1 ITGA4 DOCK10 PPP3CC PLPP3 ZEB2 FBP1 TNXB GBA3 ASPN NPY1R SLC13A2 PDE3B RGPD1 APOBEC3A BMPER TNFSF11 SLPI RORB BCO2 GPC6 LPAR6 FCN1 SDSL CLN8 CD1C PPP1R14A PRAMEF10 RIDA PCDH9 SLCO2A1 AKAP7 GAS1 IL34 OLFM1 OTC SAA2 RNF180 VEGFC LTF ADH1C PHOSPHO1 KLRF1 GPX2 FSTL1 AKT3 SVEP1 ANGPTL1 PLA2G5 TNF HPS5 MT1B RGS18 REP15 TLR4 PZP CST7 TUBB1 GALNTL6 FCN3 ARSF NGFR ALDOB PTN PLD4 CRHBP PTGIR IFI16 TAT UGT2B17 ECM1 HHIP GPR141 CHST7 PTGDR STAB2 PRAMEF15 HLA-DQB2 NAT2 B2M RAMP3 GNG2 P2RY12 CNTFR OR52H1 SKAP1 CDKN1A CDH19 PLA2G2A NME5 NGF CLEC3B AMELX ASPA RND1 MARCO PIGR HPR DACT3 TNFAIP8 CYP2A6 DCLK2 PRAMEF4 GNB4 RCAN2 NPAP1 ARHGAP20 WFDC1 FGL1 PTPRN2 CLEC4M PLET1 SDS IL6ST APLNR SLC18A2 RGPD3

Column: 41698_2018_68_MOESM2_ESM.xlsx-Table_3-Unnamed_1
Caption: Supplementary Dataset
Genes (20): DEUP1 GHRHR GPR22 ADGRG2 GPM6B CDC7 OGN OMD PNRC2 CERKL TAS2R42 CCL25 GPR52 KCNRG HTR2B PLN GPR82 SLC35G1 TAS2R14 PTGFR

Column: 41698_2018_68_MOESM2_ESM.xlsx-Table_3-Unnamed_2
Caption: Supplementary Dataset
Genes (113): TRUB2 NACC1 ZNF212 UGDH ARHGEF11 MXD4 MED22 VPS72 TAF6 CPSF4 UBE2O RFX6 RNF43 ZNF282 CLK2 TFAP4 NFKBIL1 WIZ ZNF628 PTGES2 CREB3L4 RFXANK MYBBP1A ZHX2 RPL18 FDPS RPL3 TMEM79 SQSTM1 MAFG ABT1 RPL8 DVL1 TRIB3 ACVR2B ZNF526 ZNF71 USP21 NLE1 NKD1 YAP1 MRPS26 HSF1 LRPAP1 DGKQ DVL2 MCRS1 HNF1A FOXP4 TNRC18 FGFR3 SMG5 SCYL1 DDX54 ZNRF3 EHMT2 VLDLR GTF2IRD1 RPUSD4 LRP5 ZSCAN2 VARS1 THAP11 TRIM16 CYB5R3 SRF SHH SSR2 SREBF2 GADD45GIP1 EPHA5 HDAC11 GMEB2 SOX13 SP5 PSMD4 SMARCA4 RPS19 IRAK1 ZIC2 ZGPAT CDK5RAP3 TBX4 PUS7 MVK AXIN2 SHC1 IKBKG RFX1 PLOD3 HOXD4 ZBTB12 MAZ CNOT3 CUL7 TIMELESS ZNF687 SMARCB1 PRAME TOX3 OTUD7B HCFC1 G6PD MRPS18A ZSCAN25 ISX RPS5 RPLP0 HDAC5 PIK3R2 SETDB1 ZNF74 SACK1G

Column: 41698_2018_68_MOESM2_ESM.xlsx-Table_4-Table_4_List_of_genes_identified_in_Cytotoxic_T_cell_Excluded_CTL-Ex_signature
Caption: Supplementary Dataset
Genes (84): EMILIN1 DACT3 RBP1 HEYL RGS4 KRT19 PDGFRB PHLDB1 SCARF2 COL5A1 WNK2 PTK7 ADAMTS14 MAMLD1 PROM1 TRPV6 WFDC1 COL4A1 GGT5 GALNT17 PAMR1 HSPB2 PMEPA1 SPARC VTCN1 PKNOX2 KCNE4 BGN GLI2 ADGRA2 LZTS1 CXCL14 ITIH5 KRT7 IGFBP5 COL16A1 OLFML2A TNN COL4A2 SFRP5 GLI3 MAP1B TGFB2 UNC5C COL22A1 HSPA2 COL1A2 FSTL1 ELN PKDCC ADAMTS2 NCAM1 CRACD COL6A3 GLP2R CLEC11A DCLK1 COL1A1 SALL2 PKHD1 TTYH1 TMEM119 SMTNL1 TPPP3 CHST3 KIRREL1 NOTCH3 CAPN6 MRC2 METTL24 ODAM FNDC1 CDH6 FHOD3 COL3A1 CTNND2 PLXNB3 CLIC6 JAG1 TBX2 IGFBP3 TACSTD2 RASSF9 FBN1
